Paper: PMC8290325
Gene lists read by software from the paper's tables and supplementary files (Rummagene). Names were converted to human gene symbols, whatever the organism studied; row order is not kept.

Column: Table_1.docx-1-Genes; Table_1.docx-1-Annealing_C
Caption: Click here for additional data file
Genes (5): BBC3, FDFT1, GAPDH, PRR14, STK11IP
